Paper: PMC5532254
Source: Rummagene, which extracts columns of genes from supplementary tables. Genes are given as human symbols even where the study used another organism, and not in the table's order.

Column: 41598_2017_6341_MOESM6_ESM.xls-Table_S7-Unnamed_1
Caption: Figs 2–4, gene targets and associated miRNAs are shown in Supplementary Tables 4 and **5**  Table S5
Genes (35): CRK, CFL2, PPP2CA, MAPK1, PTK2B, RAP1B, GRIN1, PPP2R2A, FZD7, EPHA4, GNB5, PAK5, RPS6KA5, PAK4, ADAM10, MYCN, PPP3CA, YWHAG, PFN2, DPYSL2, BDNF, ABI1, SRGAP2, RAP1A, PPP2R1A, PPP3CB, RASA1, SDCBP, KRAS, EIF4E, GNAI1, ELF1, EPHA7, YWHAH, SOS1

Column: 41598_2017_6341_MOESM4_ESM.xls-Sheet1-Supplementary_Table_3_miRNA_gene_targets_in_dying_and_surviving_neurons
Caption: in dying and surviving neurons described in the manuscript are shown in Supplementary Table **3**  Table S3
Genes (213): ELF1, NXF1, ABCE1, CTSC, HP1BP3, SEMA4G, COPS8, MARK1, WEE1, RAP1A, SF3B3, YWHAH, ITGA3, GPRASP1, NLK, NAMPT, TNFAIP1, NR3C1, TRIM14, ZFR, BICDL1, ZC3H14, GRM7, TMEM150C, RTN3, SLC9A8, ATG16L1, KCNMA1, SRF, RFX2, REEP5, CELF2, USP33, CNNM2, PAK5, SCRT1, VRK1, STOM, RAD23B, KCNAB1, PGM2L1, NMD3, GLIPR1, SOS1, SMC5, CUL3, LIAS, PDCD6IP, CTTNBP2, HAUS3, CNR1, PHOX2B, TRIM33, DDX3X, PSMB8, NCOA1, ANKRD17, NETO2, TGFBI, HNRNPA3, YPEL5, ACSL4, SRP72, RTN4RL1, LRRTM2, NFYC, ARFGEF2, EEPD1, XPO4, ACTN2, NCKAP1, PTPN3, NHEJ1, KRAS, APP, NPTX1, EIF4G2, NFASC, GFI1B, GPM6A, SDHC, RRAGA, PPM1K, CFL2, USP47, CNIH2, FUNDC1, KIF3B, ANXA7, PKD1, CCNY, BZW1, PRICKLE4, CHD6, GUF1, VPS41, SLC9A6, PARD6B, MYCN, CDC37, STIM2, ZNF280B, MTERF4, TRPC1, TRIM37, DCAF7, NAPG, ASTN1, TAF9, FAR1, ACTC1, KIF2A, EPHA4, MAPK9, MTPN, PBRM1, PRICKLE2, SLC6A15, PLPP3, VDAC1, MYO5B, CGGBP1, HPRT1, TMEM209, YME1L1, ACSL3, CAPRIN1, PTK2B, NCOA3, JADE1, OCRL, GRIN1, FUCA1, FKBP1A, ADCYAP1, HNRNPD, HMGCR, SPOCK1, STK4, SV2B, MAP1LC3B, GABRA4, TYRO3, TRIM2, CHMP1B, CCNG1, NOTCH2, NLGN1, RAB9A, CAT, GTF2H1, HLCS, ZFP91, NR4A3, EHD4, ATP2B2, HSP90B1, ZMPSTE24, RBFOX1, TOB1, SOAT1, AP3S1, TIAM1, NPTN, UBA3, BLTP3A, SESTD1, PLPPR1, OGA, JKAMP, CDH10, TMCC3, PCDHAC2, RASA3, DNAJB9, CSE1L, TMTC1, ASF1A, AP2B1, CACNA1C, AAK1, STK39, SCN1A, NAV2, NDP, PLPPR4, EPHA7, CCPG1, MACIR, NRN1, EIF2S1, RPS6KA5, SIM2, SCN2A, ERCC4, LRRN3, SCAMP1, HECA, TIPIN, MATN2, ELMOD1, MYO5A, PROP1, NAP1L2, IARS1, ARCN1, NPAS2, TENT2, MARCKS, PTPN9, PEX13, CLASP1, VPS35

Column: 41598_2017_6341_MOESM5_ESM.xls-Table_S8-Unnamed_1
Caption: dying and surviving neurons (Fig. 2A–C, complete pathways are shown enlarged in Supplementary Figs 2–**4**)  Table S4
Genes (38): ADAM10, DPYSL2, CRK, ITGA3, ABI1, PPP2R5C, EIF4E, PTK2B, SRF, RAP1B, EFNB1, PAK4, ARHGEF7, PPP3CB, GRB2, BDNF, SEMA6D, PPP3CA, GNAT1, RASSF5, RAPGEF4, UNC5D, PRKAG2, KRAS, RASA1, IGF1, PRKAR2A, MYCN, PPP2R5E, BMP7, SDCBP, PAK5, GNAI1, PPP2R1B, BAIAP2, SRGAP2, NFAT5, SEMA4G
